Paper: PMC6027424
Gene lists read by software from the paper's tables and supplementary files (Rummagene). Names were converted to human gene symbols, whatever the organism studied; row order is not kept.

Column: biomedicines-06-00046.nxml--Test
Caption: was detected in the genes TP53, CTNNB1, BRCA1, BRCA2, BRAF, KRAS, EGFR, and PIK3CA (**Table 2**)  Tumor genomic DNA analysis by next-generation sequencing for genetic mutationsROS1SMOSRCTP53VHLWT1
Genes (5): ALK ERCC1 ROS1 TOP2A TUBB3

Column: biomedicines-06-00046.nxml--ABL1
Caption: was detected in the genes TP53, CTNNB1, BRCA1, BRCA2, BRAF, KRAS, EGFR, and PIK3CA (**Table 2**)  Tumor genomic DNA analysis by next-generation sequencing for genetic mutationsROS1SMOSRCTP53VHLWT1
Genes (8): AKT1 ALK APC ARAF ATM BAP1 BRAF BRCA1

Column: biomedicines-06-00046.nxml--BRCA2
Caption: was detected in the genes TP53, CTNNB1, BRCA1, BRCA2, BRAF, KRAS, EGFR, and PIK3CA (**Table 2**)  Tumor genomic DNA analysis by next-generation sequencing for genetic mutationsROS1SMOSRCTP53VHLWT1
Genes (7): CDK4 CDKN2A CHEK1 CHEK2 CSF1R CTNNB1 DDR2

Column: biomedicines-06-00046.nxml--EGFR
Caption: was detected in the genes TP53, CTNNB1, BRCA1, BRCA2, BRAF, KRAS, EGFR, and PIK3CA (**Table 2**)  Tumor genomic DNA analysis by next-generation sequencing for genetic mutationsROS1SMOSRCTP53VHLWT1
Genes (8): ERBB3 FGFR1 FGFR2 FGFR3 FLT3 GNA11 GNAQ GNAS

Column: biomedicines-06-00046.nxml--HRAS
Caption: was detected in the genes TP53, CTNNB1, BRCA1, BRCA2, BRAF, KRAS, EGFR, and PIK3CA (**Table 2**)  Tumor genomic DNA analysis by next-generation sequencing for genetic mutationsROS1SMOSRCTP53VHLWT1
Genes (8): IDH1 IDH2 JAK2 KRAS MAP2K1 MAP2K2 MLH1 MPL

Column: biomedicines-06-00046.nxml--NF1
Caption: was detected in the genes TP53, CTNNB1, BRCA1, BRCA2, BRAF, KRAS, EGFR, and PIK3CA (**Table 2**)  Tumor genomic DNA analysis by next-generation sequencing for genetic mutationsROS1SMOSRCTP53VHLWT1
Genes (9): NOTCH1 NRAS NTRK1 PDGFRA PDGFRB PIK3CA PTCH1 PTEN RAF1

Column: biomedicines-06-00046.nxml--RET
Caption: was detected in the genes TP53, CTNNB1, BRCA1, BRCA2, BRAF, KRAS, EGFR, and PIK3CA (**Table 2**)  Tumor genomic DNA analysis by next-generation sequencing for genetic mutationsROS1SMOSRCTP53VHLWT1
Genes (6): ROS1 SMO SRC TP53 VHL WT1
